Paper: PMC5157931
Source: Rummagene, which extracts columns of genes from supplementary tables. Genes are given as human symbols even where the study used another organism, and not in the table's order.

Column: v1.xml-Table_2-Gene
Genes (7): IL17RC, PSTPIP1, RORC, RNF31, IRF7, INO80, DOCK2
